Paper: PMC12052183
Source: Rummagene, which extracts columns of genes from supplementary tables. Genes are given as human symbols even where the study used another organism, and not in the table's order.

Column: pbio.3003096.s008.pdf-16-IRF4
Genes (8): CDK2, CDK6, E2F1, ERN1, GAPDH, MYC, TCEAL1, UHRF1

Column: pbio.3003096.s008.pdf-19-IRE1
Genes (7): CDC25A, CDK2, E2F1, GAPDH, IRF4, TCEAL1, UHRF1

Column: pbio.3003096.s008.pdf-22-IRE1
Genes (6): CDK2, E2F1, GAPDH, IRF4, TCEAL1, UHRF1

Column: pbio.3003096.s009.xlsx-Fig_4E-Genes_identified_by_GSEA_analysis_see_also_S1_Data_Fig_4A_for_GSEA_analysis_parameters_of_the_RNA_seq_data_to_overlap_the_G2_M_Checkpoint_halmark_geneset
Genes (118): AURKA, AURKB, BARD1, BIRC5, BRCA2, BUB1, BUB3, CASP8AP2, CBX1, CCNA2, CCNB2, CCNF, CDC20, CDC25A, CDC45, CDC6, CDC7, CDK1, CDK4, CDKN3, CENPA, CENPE, CENPF, CHAF1A, CHEK1, CKS1B, CKS2, DBF4, DDX39A, DKC1, DTYMK, E2F1, E2F2, E2F3, E2F7, EMG1, ESPL1, EXO1, EZH2, FANCC, FBXO5, GINS2, GSPT1, HIRA, HMGA1, HMGB3, HMGN2, HMMR, HNRNPD, INCENP, KIF11, KIF15, KIF20B, KIF22, KIF23, KIF2C, KIF4A, KMT5A, KNL1, KPNA2, LBR, LIG3, LMNB1, MAD2L1, MCM2, MCM3, MCM5, MCM6, MKI67, MYBL2, MYC, NASP, NDC80, NEK2, NOLC1, NSD2, NUCLEOLIN, NUP50, NUSAP1, ODF2, ORC6, PBK, PDS5B, PLK1, PLK4, POLA2, POLE, POLQ, PRC1, PRIM2, PTTG1, RACGAP1, RAD54L, RBL1, RBM14, RGS5, RPA2, SAP30, SLC7A1, SLC7A5, SMC1A, SMC2, SMC4, SNRPD1, SQLE, STAG1, STIL, STMN1, SUV39H1, TACC3, TFDP1, TMPO, TPX2, TRAIP, TROAP, TTK, UBE2C, UBE2S

Column: pbio.3003096.s009.xlsx-Fig_4E-Unnamed_6
Genes (121): AURKA, AURKB, BARD1, BIRC5, BRCA2, BUB1, BUB3, CASP8AP2, CBX1, CCNA2, CCNB2, CCNF, CDC20, CDC25A, CDC45, CDC6, CDC7, CDK1, CDK4, CDKN3, CENPA, CENPE, CENPF, CHAF1A, CHEK1, CKS1B, CKS2, DBF4, DDX39A, DKC1, DTYMK, E2F1, E2F2, E2F3, E2F4, E2F6, E2F7, E2F8, EMG1, ESPL1, EXO1, EZH2, FANCC, FBXO5, GINS2, GSPT1, HIRA, HMGA1, HMGB3, HMGN2, HMMR, HNRNPD, INCENP, KIF11, KIF15, KIF20B, KIF22, KIF23, KIF2C, KIF4A, KMT5A, KNL1, KPNA2, LBR, LIG3, LMNB1, MAD2L1, MCM2, MCM3, MCM5, MCM6, MKI67, MYBL2, MYC, NASP, NDC80, NEK2, NOLC1, NSD2, NUCLEOLIN, NUP50, NUSAP1, ODF2, ORC6, PBK, PDS5B, PLK1, PLK4, POLA2, POLE, POLQ, PRC1, PRIM2, PTTG1, RACGAP1, RAD54L, RBL1, RBM14, RGS5, RPA2, SAP30, SLC7A1, SLC7A5, SMC1A, SMC2, SMC4, SNRPD1, SQLE, STAG1, STIL, STMN1, SUV39H1, TACC3, TFDP1, TMPO, TPX2, TRAIP, TROAP, TTK, UBE2C, UBE2S

Column: pbio.3003096.s009.xlsx-Fig_4E-Unnamed_10
Genes (122): AURKA, AURKB, BARD1, BIRC5, BRCA2, BUB1, BUB3, CASP8AP2, CBX1, CCNA2, CCNB2, CCNF, CDC20, CDC25A, CDC45, CDC6, CDC7, CDK1, CDK4, CDKN3, CENPA, CENPE, CENPF, CHAF1A, CHEK1, CKS1B, CKS2, DBF4, DDX39A, DKC1, DTYMK, E2F1, E2F2, E2F3, E2F4, E2F5, E2F6, E2F7, E2F8, EMG1, ESPL1, EXO1, EZH2, FANCC, FBXO5, GINS2, GSPT1, HIRA, HMGA1, HMGB3, HMGN2, HMMR, HNRNPD, INCENP, KIF11, KIF15, KIF20B, KIF22, KIF23, KIF2C, KIF4A, KMT5A, KNL1, KPNA2, LBR, LIG3, LMNB1, MAD2L1, MCM2, MCM3, MCM5, MCM6, MKI67, MYBL2, MYC, NASP, NDC80, NEK2, NOLC1, NSD2, NUCLEOLIN, NUP50, NUSAP1, ODF2, ORC6, PBK, PDS5B, PLK1, PLK4, POLA2, POLE, POLQ, PRC1, PRIM2, PTTG1, RACGAP1, RAD54L, RBL1, RBM14, RGS5, RPA2, SAP30, SLC7A1, SLC7A5, SMC1A, SMC2, SMC4, SNRPD1, SQLE, STAG1, STIL, STMN1, SUV39H1, TACC3, TFDP1, TMPO, TPX2, TRAIP, TROAP, TTK, UBE2C, UBE2S

Column: pbio.3003096.s012.xlsx-Table_2-Unnamed_0
Genes (258): ANP32E, ASF1B, ATAD2, ATF3, AURKA, AURKB, BANF1, BARD1, BIRC5, BRCA1, BRCA2, BUB1, BUB1B, BUB3, CALR, CASP8AP2, CBX1, CCNA2, CCNB1, CCNB2, CCND1, CCNE2, CCNF, CDC20, CDC25A, CDC25B, CDC45, CDC6, CDC7, CDCA3, CDCA8, CDK1, CDK2, CDKN2D, CDKN3, CEBPG, CENPA, CENPE, CENPF, CENPM, CHAF1A, CHEK1, CHEK2, CIT, CKS1B, CKS2, CNOT6, CSE1L, CTCF, CXXC1, DBF4, DCK, DCLRE1B, DCP2, DCTPP1, DDX39A, DEK, DEPDC1, DIAPH3, DKC1, DLGAP5, DNAJB9, DNAJC3, DNMT1, DONSON, DSCC1, DTYMK, DUT, E2F1, E2F2, E2F3, E2F8, EDC4, EIF2S1, EIF4A3, EIF4E, EIF4EBP1, EIF4G1, ERO1A, ESPL1, EXO1, EXOSC10, EXOSC2, EXOSC8, EXOSC9, EZH2, FANCC, FBXO5, FKBP14, FUS, GEMIN4, GINS1, GINS2, GINS3, GINS4, GSPT1, H2AX, H2AZ1, H2AZ2, HELLS, HERPUD1, HMGB2, HMGB3, HMGN2, HMMR, HNRNPD, HSP90B1, HSPA5, HUS1, HYOU1, INCENP, KHSRP, KIF11, KIF15, KIF18B, KIF20B, KIF22, KIF23, KIF2C, KIF4A, KIF5B, KMT5A, KNL1, KPNA2, LBR, LIG1, LMNB1, LSM1, LSM4, LYAR, MAD2L1, MCM2, MCM3, MCM4, MCM5, MCM6, MCM7, MEIS2, MELK, MKI67, MMS22L, MRE11, MSH2, MT2A, MTHFD2, MXD3, MYBL2, NASP, NCAPD2, NDC80, NEK2, NFYB, NOLC1, NOP14, NOP56, NSD2, NUCLEOLIN, NUDT21, NUMA1, NUP107, NUP205, NUP50, NUSAP1, ODF2, ORC1, ORC3, ORC6, PA2G4, PAICS, PBK, PCNA, PDIA5, PDIA6, PDS5B, PHF5A, PLK1, PLK4, PNN, POLA2, POLD1, POLD3, POLE, POLE2, POLQ, POP4, POP7, PRC1, PRIM1, PRIM2, PRKDC, PSAT1, PSIP1, PSMC3IP, PTTG1, RACGAP1, RAD1, RAD51AP1, RAD51C, RAD54L, RANBP1, RBL1, RBM14, RFC2, RFC3, RNASEH2A, RPA2, RPA3, RRM2, RRP9, SERP1, SLBP, SLC1A4, SLC7A5, SMC1A, SMC2, SMC3, SMC4, SNRPB, SNRPD1, SPAG5, SPC24, SPC25, SPCS3, SRPRB, SRSF10, SSR1, SSRP1, STAG1, STIL, STMN1, SUV39H1, TACC3, TCF19, TFDP1, TIMELESS, TIPIN, TK1, TMPO, TOP2A, TPX2, TRA2B, TRAIP, TRIP13, TROAP, TSPYL2, TTK, TUBB, TUBG1, UBE2C, UBE2S, UBE2T, UBR7, UNG, USP1, VEGFA, WDR90, WEE1, YWHAZ

Column: pbio.3003096.s012.xlsx-Table_2-Unnamed_7
Genes (254): ASF1B, ASNS, ATAD2, ATF4, AURKA, AURKB, BANF1, BARD1, BIRC5, BRCA1, BRCA2, BRMS1L, BUB1, BUB1B, BUB3, CASP8AP2, CBX1, CCNA2, CCNB1, CCNB2, CCND2, CCNE1, CCNE2, CCNF, CDC20, CDC25A, CDC45, CDC6, CDC7, CDCA3, CDCA8, CDK1, CDK2, CDK4, CDKN3, CEBPB, CEBPG, CENPA, CENPE, CENPF, CENPM, CHAC1, CHAF1A, CHEK1, CIT, CKS1B, CKS2, CSE1L, CTPS1, DBF4, DCLRE1B, DCTPP1, DDX39A, DEPDC1, DIAPH3, DKC1, DLGAP5, DNAJB9, DNMT1, DONSON, DSCC1, DTYMK, DUT, E2F1, E2F2, E2F3, E2F8, EDEM1, EIF2S1, EIF4A3, EIF4EBP1, ERN1, ESPL1, EXO1, EXOSC10, EXOSC2, EXOSC4, EXOSC5, EXOSC8, EXOSC9, EZH2, FANCC, FBXO5, FKBP14, GEMIN4, GINS1, GINS2, GINS3, GINS4, GSPT1, H2AX, H2AZ1, HELLS, HERPUD1, HIRA, HMGA1, HMGB2, HMGB3, HMGN2, HMMR, HNRNPD, HSP90B1, HSPA9, INCENP, KHSRP, KIF11, KIF15, KIF18B, KIF20B, KIF22, KIF23, KIF2C, KIF4A, KMT5A, KNL1, KPNA2, LBR, LIG1, LIG3, LMNB1, LSM4, LYAR, MAD2L1, MCM2, MCM3, MCM4, MCM5, MCM6, MCM7, MELK, MKI67, MMS22L, MSH2, MT2A, MTHFD2, MYBL2, MYC, NASP, NCAPD2, NDC80, NEK2, NFYB, NOLC1, NOP14, NOP56, NPM1, NSD2, NUCLEOLIN, NUDT21, NUP107, NUP205, NUP50, NUSAP1, ODF2, ORC1, ORC3, ORC6, PA2G4, PAICS, PBK, PCNA, PDIA5, PDS5B, PHF5A, PLK1, PLK4, PNN, POLA2, POLD1, POLD2, POLD3, POLE, POLE2, POLQ, POP7, PRC1, PREB, PRIM1, PRIM2, PRPS1, PSAT1, PSIP1, PSMC3IP, PTTG1, RACGAP1, RAD1, RAD51AP1, RAD51C, RAD54L, RANBP1, RBBP7, RBL1, RBM14, RFC2, RFC3, RNASEH2A, RPA2, RPA3, RRM2, RRP9, SAP30, SHMT1, SLBP, SLC1A4, SLC7A1, SLC7A5, SMC1A, SMC2, SMC3, SMC4, SNRPB, SNRPD1, SPAG5, SPC24, SPC25, SPCS1, SQLE, SRPRB, SSRP1, STAG1, STIL, STMN1, SUV39H1, TACC3, TARS1, TCF19, TENT4A, TFDP1, TIMELESS, TIPIN, TK1, TMPO, TPX2, TRAIP, TRIP13, TROAP, TSPYL2, TTK, TUBB, TUBG1, UBE2C, UBE2S, UBE2T, UBR7, UNG, USP1, VEGFA, WDR90, WEE1, WIPI1, XBP1, XPOT, XRCC6, ZW10

Column: pbio.3003096.s012.xlsx-Table_2-Unnamed_14
Genes (191): AK2, ALDOA, AMD1, APOM, AQP3, ARRB2, ASF1B, ATAD2, BARD1, BID, BRCA1, BRCA2, C4BPB, CASP8AP2, CCND3, CCNE1, CCP110, CDC25A, CDC27, CDC45, CDC6, CDC7, CDK2, CDK4, CENPM, CHAF1A, CHEK1, CHEK2, CHRNA5, CKS1B, CLCN2, CSE1L, CTPS1, CYP1A1, DBF4, DCLRE1B, DCTPP1, DDX39A, DIAPH3, DKC1, DNAJB1, DNMT1, DONSON, DSCC1, DTYMK, DUT, E2F1, E2F4, E2F8, EIF2S1, ENO2, ESPL1, EXO1, EXOSC8, FANCC, FBXO5, FEN1, FKBP4, FOSB, GCH1, GGH, GINS1, GINS2, GINS3, GINS4, GRPEL1, GSPT1, H2AZ1, HELLS, HMGA1, HNRNPD, HSPA2, HSPA8, LIG1, LIG3, LYAR, MAD2L1, MAP3K20, MCM2, MCM3, MCM4, MCM5, MCM6, MCM7, MEIS2, MELK, MLH1, MMS22L, MNAT1, MRE11, MRPL23, MSH2, MYBL2, MYC, NAA38, NASP, NME1, NOLC1, NOP56, NR4A1, NSD2, NUCLEOLIN, NUDT21, NUP107, NUP153, NUP205, NUP50, ODC1, ORC5, PA2G4, PAICS, PARP2, PCNA, PHF5A, PLK4, POLA2, POLD1, POLD2, POLD3, POLE, POLE3, POLE4, POLQ, POP7, PPAT, PRDX4, PRIM2, PRKDC, PRMT5, PRPS1, PSIP1, PSMC3IP, PURA, RAD1, RAD51AP1, RAD51C, RAD54L, RAN, RANBP1, RASAL2, RBBP7, RBL1, RBM14, RFC1, RFC2, RFC3, RFC4, RNASEH2A, RPA1, RPA2, RPA3, RPN1, RRM2, SHMT1, SIGMAR1, SLBP, SMC1A, SMC2, SMC6, SNRPB, SNRPD1, SPC24, SPC25, SPR, SQLE, SRSF1, STAG1, STIP1, SUV39H1, SYNCRIP, TCF19, TFDP1, TFRC, TIMELESS, TIPIN, TK1, TRAIP, TRIP13, TST, TUBA4A, TUBG1, TYRO3, UBE2T, UBR7, UCK2, UNG, USP1, WDR90, WRN, XPO1, ZW10
